Paper: PMC8709572
Source: Rummagene, which extracts columns of genes from supplementary tables. Genes are given as human symbols even where the study used another organism, and not in the table's order.

Column: elife-73873-supp1.xlsx-Table_7-Supplementary_file_1-Table_7_Association_between_eQTL_top_SNP_of_HMGCR_with_expression_of_other_nearby_genes_p_0_05; elife-73873-supp1.xlsx-Table_8-Unnamed_1
Caption: summary-level data from genome-wide association studies (GWASs) and expression quantitative trait loci (eQTLs) studies (**Supplementary file 1**)  Source data and additional analyses
Genes (6): CERT1 ANKRD31 HMGCR POLK POC5 ANKDD1B
